Paper: PMC12428432
Source: Rummagene, which extracts columns of genes from supplementary tables. Genes are given as human symbols even where the study used another organism, and not in the table's order.

Column: ijms-26-08384.nxml-Table_1-Target_Protein
Genes (8): CYP2C19, CYP3A4, CYP1A2, CNR1, CYP3A5, CYP2D6, CNR2, CYP2C9
